Source: Rummagene, which extracts columns of genes from supplementary tables. Genes are given as human symbols even where the study used another organism, and not in the table's order.

Genes (2426): A2M, AAK1, ABCA1, ABCA13, ABCA5, ABCC6, ABCG2, ABHD17B, ABHD3, ABHD6, ABRAXAS1, ABTB3, ACAD11, ACKR3, ACP3, ACSF2, ACSL1, ACSM3, ACTR2, ADA2, ADAM12, ADAM28, ADAMTS1, ADAMTS17, ADAMTS19, ADAMTS20, ADAMTS3, ADAMTS6, ADAMTS9, ADCY1, ADCY2, ADCY9, ADD2, ADGRE2, ADGRG6, ADGRL3, ADGRL4, ADK, ADM, ADORA1, ADSS2, AFAP1L1, AFDN, AFF4, AFG3L2, AGBL1, AGBL2, AGFG1, AGPAT3, AHNAK, AIFM3, AJAP1, AJUBA, AKAP10, AKAP12, AKAP9, AKR1C1, AKR1C2, AKR1C3, AKT3, ALCAM, ALDH1A2, ALDH1L2, ALDH2, ALDH3A2, ALDOA, ALKAL2, ALPK2, ALPK3, ALX1, AMACR, AMDHD1, AMER2, AMFR, AMIGO1, AMIGO2, AMOT, AMPH, ANG, ANGPT1, ANK2, ANK3, ANKH, ANKRD1, ANKRD18A, ANKRD22, ANKRD28, ANKRD35, ANKRD36B, ANKRD6, ANO3, ANO5, ANOS1, ANTXR1, ANXA1, ANXA11, ANXA2, ANXA3, ANXA4, ANXA9, AOAH, AOPEP, AOX1, AP1M2, AP1S2, AP2B1, AP5M1, APBA1, APBB2, APC, APOBEC3B, APOBEC3G, APPBP2, APPL2, AR, ARAP2, ARF1, ARFIP1, ARG2, ARGLU1, ARHGAP15, ARHGAP18, ARHGAP24, ARHGAP29, ARHGAP35, ARHGAP5, ARHGAP6, ARHGEF3, ARHGEF4, ARHGEF7, ARID2, ARID5B, ARMC8, ARNT2, ARPC1B, ARRB1, ARSG, ARX, ASAP1, ASB1, ASB9, ASCL1, ASPHD2, ASS1, ASTN1, ASTN2, ASXL1, ASXL2, ASXL3, ATF7IP, ATL1, ATM, ATOH7, ATP10B, ATP13A4, ATP1A2, ATP23, ATP2B1, ATP2B4, ATP2C2, ATP6V0A4, ATP6V0D2, ATP6V1H, ATP8A1, ATP8A2, ATP8B1, ATP9A, ATRNL1, ATRX, ATXN7, AXIN2, B2M, B3GALNT1, B3GALNT2, B3GAT1, B3GAT2, B4GALT4, B4GALT6, BAALC, BACE2, BACH2, BAG2, BAMBI, BANK1, BARHL1, BAZ1A, BBS10, BBX, BCAR3, BCHE, BCL11A, BCL2L11, BCLAF1, BCO1, BDP1, BEAN1, BEND4, BEND7, BEST4, BGN, BHLHE40, BICD1, BID, BIRC3, BMAL2, BMERB1, BMP4, BMP5, BMP7, BMPER, BMPR1B, BNC1, BNC2, BNIP3, BNIPL, BOK, BPTF, BRD3OS, BRI3BP, BSPRY, BTBD17, BTG3, BTN3A2, BUB1, C11orf52, C11orf87, C12orf56, C12orf75, C12orf76, C17orf100, C1GALT1, C1GALT1C1, C1orf21, C1orf226, C1orf53, C22orf42, C2CD2, C2orf68, C3orf52, C3orf70, C4orf33, C5orf22, C6orf141, C6orf163, C8orf34, C8orf76, C9orf72, CA11, CA3, CA4, CABS1, CACHD1, CACNA2D3, CACNA2D4, CADM3, CADM4, CADPS, CADPS2, CALB1, CALCA, CALCB, CALCOCO2, CALCRL, CALD1, CALU, CAMK2N1, CAMSAP3, CAPN6, CARF, CASP8, CAST, CAV1, CAV2, CAVIN3, CBLB, CBR4, CBS, CBX2, CBX5, CCDC110, CCDC136, CCDC177, CCDC3, CCDC50, CCDC69, CCDC80, CCDC90B, CCDC91, CCK, CCKBR, CCM2L, CCND1, CCNG2, CCNT1, CCSER1, CD109, CD24, CD44, CD58, CD74, CD83, CD9, CD99, CDC14A, CDC25C, CDC27, CDC40, CDC42EP5, CDC42SE1, CDC50B, CDC5L, CDCA2, CDCA7, CDCA7L, CDH1, CDH10, CDH18, CDH19, CDH2, CDH3, CDH4, CDH6, CDH7, CDH8, CDK14, CDK19, CDK5R1, CDK6, CDKN1A, CDON, CDS1, CEBPB, CEBPD, CECR2, CELF2, CELF5, CEMIP2, CENPV, CEP126, CEP15, CEP68, CEP70, CEP85L, CEP89, CEPT1, CERK, CERS6, CFAP20DC, CFAP210, CFAP44, CFAP91, CFAP96, CFAP97, CFDP1, CFTR, CGA, CGNL1, CHCHD2, CHCHD4, CHCHD7, CHD1L, CHD2, CHD6, CHD9, CHGB, CHI3L1, CHL1, CHM, CHN2, CHPT1, CHRM3, CHST15, CHST3, CHST6, CHSY1, CHSY3, CLASP2, CLCN2, CLCN5, CLDN1, CLDN10, CLDN11, CLDN23, CLDN4, CLDN6, CLDN7, CLEC11A, CLEC18A, CLGN, CLIC5, CLIC6, CLIP1, CLIP3, CLP1, CLTRN, CLVS1, CMTM7, CNIH4, CNKSR2, CNKSR3, CNMD, CNN3, CNOT3, CNOT4, CNOT6L, CNOT7, CNPY1, CNPY2, CNRIP1, CNTLN, CNTN1, CNTN2, CNTN6, CNTNAP2, CNTNAP3, COBL, COBLL1, COCH, COL11A2, COL13A1, COL1A1, COL1A2, COL21A1, COL23A1, COL27A1, COL4A6, COL5A1, COL5A2, COL5A3, COL6A1, COL6A3, COL9A3, COLGALT2, CORO2A, COX11, CPE, CPED1, CPNE2, CPNE3, CPNE4, CPT1C, CPVL, CPXM2, CR1L, CRABP1, CRABP2, CRB2, CREB3L2, CRELD1, CRIM1, CRIP1, CRISPLD1, CRISPLD2, CRYBA1, CRYBA4, CSF2RA, CSH1, CSH2, CSPP1, CSRP1, CSTF2T, CTC1, CTDSPL, CTDSPL2, CTHRC1, CTNNB1, CTNND2, CTSC, CTSV, CTSZ, CTTNBP2NL, CUL3, CUX2, CUZD1, CWC22, CXADR, CXCL12, CXCL14, CXCL5, CXCR4, CXXC5, CYB5A, CYB5B, CYB5D1, CYP1B1, CYP26A1, CYP39A1, CYP4V2, CYRIA, CYTL1, DAAM1, DAAM2, DAB1, DACH2, DACT1, DAZAP2, DAZL, DCAF4, DCAF4L1, DCBLD1, DCC, DCLK1, DCLK2, DCP2, DCUN1D4, DCX, DDAH2, DDIT4, DDIT4L, DDX17, DDX5, DDX50, DDX6, DECR1, DEDD2, DEF6, DENND11, DENND1A, DENND1B, DENND2A, DENND4A, DENND4B, DEPDC7, DEPTOR, DGAT2, DGKB, DGKE, DGKI, DHRSX, DHTKD1, DHX30, DIABLO, DIPK1C, DISC1, DISP1, DKK1, DKK2, DLC1, DLG1, DLG3, DLGAP1, DLGAP2, DLK1, DLL1, DLX1, DLX2, DLX3, DLX4, DLX5, DMAC2L, DMD, DMRT3, DMRTA1, DNAJC1, DNAJC12, DNAJC18, DNAJC24, DNALI1, DNER, DNM3, DOCK4, DOCK8, DOCK9, DPP6, DPY19L2, DPYD, DPYSL2, DPYSL3, DPYSL5, DRAM1, DRD4, DSC2, DSC3, DSG2, DSP, DST, DTD2, DUSP1, DUSP4, DUSP5, DYNC1I1, EBF1, ECI2, ECPAS, EDN1, EDNRA, EDNRB, EEA1, EEF2K, EFEMP2, EFHB, EFHC1, EFNA1, EFNA5, EFR3B, EGF, EGFLAM, EGFR, EGLN3, EHMT1, EID2B, EID3, EIF2AK3, EIF3M, EIF4E3, EIF4EBP1, EIF4G3, EIF5A, ELAVL1, ELF1, ELF3, ELF5, ELK3, ELMOD1, ELOVL1, ELOVL2, ELOVL4, ELOVL6, ELP4, EMILIN3, EML4, EML6, EMP1, EMSY, EMX2, ENC1, ENDOG, ENO1, ENO2, ENO3, ENOSF1, ENOX1, ENPEP, ENPP1, ENPP2, ENPP4, ENTPD4, ENTREP2, EOGT, EPAS1, EPB41L1, EPB41L3, EPB41L5, EPC1, EPCAM, EPG5, EPHA1, EPHA3, EPHA4, EPHA7, EPHB2, EPN3, EPOP, EPS8L2, EPSTI1, ERBB3, ERBB4, ERC2, ERMP1, ERO1A, ERP27, ERVH48-1, ESCO1, ESCO2, ESRP1, ESRP2, ESRRG, ESYT2, ETNK1, ETS1, ETV1, ETV5, EVI5, EXOC4, EXOC5, EXOC6, EXPH5, EXT1, EYA1, EYA2, EYA4, EZH1, EZR, F2RL1, F2RL2, F5, F8, FABP5, FABP7, FAH, FAM107B, FAM110B, FAM110C, FAM117A, FAM120A, FAM124A, FAM131B, FAM133B, FAM13C, FAM149A, FAM162A, FAM162B, FAM168A, FAM171B, FAM174B, FAM20C, FAM221A, FAM227B, FAM241A, FAM3C, FAM76B, FAM89A, FANK1, FARP1, FAS, FBLN1, FBLN2, FBLN7, FBN1, FBN2, FBRSL1, FBXL14, FBXL20, FBXL3, FBXO16, FBXO2, FBXO9, FCHSD2, FERMT1, FEZ1, FEZF2, FGD5, FGF13, FGF8, FGF9, FGFBP3, FHOD3, FIGN, FILIP1, FJX1, FKBP14, FKBP7, FLNB, FLRT1, FLRT2, FLT1, FMN2, FMO1, FMR1, FN1, FNDC11, FNDC3A, FNDC5, FNIP1, FNIP2, FOXC1, FOXD3, FOXH1, FOXK1, FOXO1, FOXO6, FOXQ1, FREM1, FREM2, FRMD3, FRMD4A, FRMD5, FRY, FRZB, FST, FSTL1, FTL, FUT4, FUT9, FXYD5, FYB2, FYN, FZD2, FZD5, G2E3, G3BP1, GABRB2, GABRB3, GABRG2, GABRP, GAD1, GADD45A, GADD45B, GALNT10, GALNT16, GALNT17, GALNT18, GALNT3, GALP, GAP43, GARIN1B, GARNL3, GART, GAS2, GAS7, GATA2, GATA3, GATAD2B, GATM, GBX2, GCNT1, GDAP1, GDF10, GDPD1, GFRA1, GFRA3, GGA2, GJA3, GJB2, GKAP1, GLCCI1, GLI2, GLI3, GLIS2, GLIS3, GLMN, GLRX2, GLS, GLT1D1, GLT8D2, GLUD1, GLUD2, GM2A, GNAI2, GNAS, GNAZ, GNG11, GNG12, GNG2, GNGT1, GOLGA4, GOSR2, GPATCH2, GPATCH4, GPC3, GPC6, GPD1L, GPI, GPM6A, GPM6B, GPR153, GPR157, GPR161, GPR19, GPR20, GPR37, GPR85, GPRASP3, GRAMD1B, GRAMD2B, GREB1, GREM1, GRHL2, GRHL3, GRIA2, GRIA3, GRIK2, GRIK3, GRM3, GSAP, GSDME, GSN, GSPT1, GSTO1, GTF2A1, GTF2H5, GTF2IRD1, GULP1, GXYLT2, GYPC, H1-3, H1-4, H2AC6, H2AJ, H2BC12, H2BC21, H2BC5, H3-3B, HACD1, HACD4, HAPLN1, HAS2, HBS1L, HCK, HDAC4, HDAC9, HDGFL3, HDIP1, HEMK2, HERC4, HERC5, HES1, HES2, HES5, HGF, HHIP, HIF3A, HIP1, HK1, HK2, HLA-B, HLA-C, HLA-DPA1, HMCN1, HMGA2, HMGCLL1, HMOX2, HNMT, HNRNPA1, HNRNPC, HNRNPLL, HOMEZ, HOPX, HPDL, HRK, HS3ST3A1, HS3ST3B1, HS3ST5, HSD11B2, HSD17B1, HSD17B14, HSF2, HSPA13, HSPA4L, HSPA5, HSPG2, HTATIP2, HTRA1, IAPP, ICAM3, IDS, IER3, IER5, IER5L, IFFO2, IFI16, IFI6, IFIT3, IFITM1, IFT57, IFT74, IGDCC3, IGDCC4, IGFBP7, IGFBPL1, IGSF11, IGSF21, IL13RA1, IL17RD, IL1A, IL1R1, IL1RAPL1, IL20RB, IL27RA, IL6, IMMP1L, IMMT, INAVA, INPP1, INPP4B, INPP5D, INSC, INSM1, INTS6, IPO5, IQGAP1, IRF2BP2, IRF6, IRS1, IRS2, IRS4, IRX2, IRX3, IRX5, ISL1, ITGA4, ITGA6, ITGA7, ITGA8, ITGA9, ITGB5, ITGB6, ITGB8, ITIH5, ITPR1, ITPR2, ITPR3, ITPRID2, ITPRIP, JADE1, JAG1, JAK1, JCAD, JMJD1C, JPH1, JPH3, JUN, KALRN, KANK4, KAT2B, KAT6A, KAT6B, KAT7, KBTBD11, KBTBD4, KCMF1, KCNA1, KCNA2, KCNB1, KCND2, KCNE1, KCNG1, KCNG3, KCNH2, KCNH5, KCNH8, KCNJ13, KCNJ2, KCNJ4, KCNK1, KCNK10, KCNK5, KCNT2, KCNV1, KCTD1, KCTD11, KCTD12, KCTD16, KDELR2, KDELR3, KDM4C, KDM4D, KDM5C, KDM6A, KIAA0408, KIAA1217, KIAA1671, KIAA1755, KIAA1958, KIDINS220, KIF13A, KIF1B, KIF21B, KIF26A, KIFAP3, KIRREL1, KIRREL3, KISS1R, KIT, KITLG, KLF15, KLF5, KLF6, KLF9, KLHDC1, KLHDC8A, KLHDC8B, KLHL13, KLHL14, KLHL21, KLHL24, KLHL27, KLHL29, KLHL4, KLHL41, KLHL8, KLK8, KLRG2, KMT2A, KREMEN2, KRT18, KRT19, KRT8, L1CAM, L1TD1, L3MBTL1, LACC1, LACTB, LAMA2, LAMA4, LAMC1, LAMC2, LAMP2, LAMP3, LARP4, LAYN, LCOR, LCTL, LDB2, LDB3, LDHA, LDLRAP1, LEF1, LEMD1, LFNG, LGALS1, LGALS3, LGALS8, LGR4, LGR5, LHFPL6, LHX2, LHX5, LHX8, LIFR, LIM2, LIMA1, LIN7A, LINGO2, LITAF, LIX1, LLGL2, LMAN1, LMF1, LMO1, LMO3, LMO4, LMO7, LNPEP, LNX1, LPAR3, LPAR4, LPAR6, LPCAT1, LPCAT2, LPGAT1, LPL, LPP, LRATD1, LRATD2, LRCH1, LRIG1, LRIG3, LRP10, LRP11, LRP12, LRP2, LRP4, LRPPRC, LRRC17, LRRC20, LRRC3B, LRRC4, LRRC49, LRRC4C, LRRC55, LRRC58, LRRC69, LRRC8B, LRRC8C, LRRFIP1, LRRK2, LRRN1, LRRN3, LRRN4, LSM14B, LSR, LTB, LTBP1, LTN1, LTO1, LY6K, LY75, LYN, LYPD6B, LYST, LZTS1, MAB21L2, MACC1, MACIR, MACROD2, MACROH2A1, MAF, MAFF, MAGEE1, MAK, MAL2, MAMDC2, MAN1A2, MAN1C1, MAOA, MAOB, MAP2K6, MAP3K4, MAP3K5, MAP3K6, MAP3K8, MAP3K9, MAP4K4, MAP4K5, MAP6, MAP7D2, MAPK12, MAPKAPK2, MARK1, MARVELD3, MBD2, MBNL1, MBNL2, MBNL3, MBOAT1, MBP, MBTD1, MCC, MCF2L, MCOLN3, MCTP1, MCTP2, MCUB, MDFIC, MDGA2, MDH1, MDN1, ME1, ME3, MECOM, MED13, MED13L, MED17, MED30, MED6, MEF2C, MEIS1, MEIS2, MEOX1, MERTK, MET, METRNL, METTL21A, METTL8, MEX3B, MFAP3L, MFNG, MFSD6, MGAT4A, MGST1, MIA, MIA2, MIB2, MICAL1, MICALL1, MICB, MID1IP1, MIDEAS, MIER3, MIF, MIMS1, MIPOL1, MITF, MKLN1, MLLT10, MLLT3, MLPH, MME, MMP16, MMP2, MMRN1, MNS1, MOB1A, MOB3B, MOCOS, MOCS2, MOSMO, MOV10, MPC1, MPRIP, MPZ, MPZL1, MSANTD4, MSI2, MSRB3, MSTN, MSX1, MSX2, MTA3, MTAP, MTCL3, MTDH, MTHFD1, MTHFD1L, MTR, MTURN, MUC15, MUC4, MUSTN1, MXRA5, MYC, MYCBP2, MYCL, MYCN, MYCT1, MYEF2, MYH2, MYLIP, MYLK, MYO10, MYO1B, MYO1D, MYO1E, MYO3B, MYO5B, MYO7A, MYO9A, MYOCD, MYOF, MYRF, N4BP1, N4BP2L2, N4BP3, NAA30, NAAA, NAALAD2, NABP1, NALF1, NAMPT, NANOG, NANOS1, NANS, NAP1L5, NAV1, NAV3, NBAS, NBL1, NBPF1, NBPF10, NCALD, NCAN, NCOA3, NCOA7, NDUFB6, NECAB2, NECTIN2, NEDD4L, NEFL, NEFM, NEGR1, NELL2, NEO1, NES, NEXMIF, NF1, NFAT5, NFATC4, NFE2L2, NFE2L3, NGFR, NIBAN2, NID1, NIFK, NIPA1, NIPAL2, NIPBL, NIPSNAP1, NIT2, NKAIN4, NKAPD1, NLGN1, NLK, NLN, NME1, NME8, NMI, NMNAT2, NMRK1, NOG, NOP16, NOS2, NOVA1, NPNT, NPPB, NPR2, NPR3, NPTX2, NPY, NPY1R, NPY2R, NQO1, NR2E1, NR2F1, NR2F2, NR3C1, NR4A2, NRCAM, NRG1, NRIP1, NRIP3, NRK, NRP1, NRP2, NRTN, NRXN2, NSD2, NSG1, NSMAF, NSUN6, NSUN7, NT5DC1, NTF3, NTN1, NTN4, NTS, NUDT11, NUDT13, NUDT4, NUDT7, NUMA1, NUP153, NUP210, NUP58, NWD2, NXPE3, NXPH3, NXT2, OCLN, ODAD2, ODF2L, OFD1, OGFOD1, OGFRL1, OLA1, OLFML3, OLIG3, ONECUT2, OPCML, OPN1SW, OPN3, ORAI3, OSBP2, OSBPL10, OSBPL2, OSBPL6, OSCP1, OSTF1, OTX1, OTX2, OVOL1, OXTR, P2RX4, P4HA2, PABPC4L, PADI2, PAFAH1B1, PAG1, PAGR1, PAIP1, PALM2AKAP2, PAMR1, PAPLN, PAPOLA, PAPOLG, PAPSS2, PAQR5, PAQR9, PARD6B, PARP14, PATJ, PATZ1, PAWR, PAX3, PAX6, PAX7, PBK, PBX3, PBXIP1, PCBD1, PCBP4, PCDH10, PCDH11Y, PCDH17, PCDH18, PCDH19, PCDH20, PCDH7, PCDH9, PCDHA9, PCDHB10, PCDHB14, PCGF2, PCGF5, PCLO, PCM1, PCMTD1, PCNX1, PCOLCE, PCOLCE2, PCSK5, PCSK9, PDE10A, PDE11A, PDE4D, PDE4DIP, PDE8A, PDE9A, PDGFC, PDGFD, PDGFRA, PDIA5, PDK1, PDLIM1, PDLIM3, PDLIM4, PDLIM5, PDLIM7, PDP1, PDPN, PDS5B, PDSS2, PDYN, PDZRN3, PEAR1, PELI1, PELO, PERP, PEX13, PEX19, PEX39, PFKP, PGCKA1, PGM1, PGM2L1, PGM5, PHACTR2, PHACTR3, PHF11, PHF14, PHF20L1, PHF6, PHIP, PHLDA1, PHLDA2, PHOSPHO2, PHTF1, PHYKPL, PIAS1, PIEZO2, PIGL, PIK3CA, PIM1, PIP5K1B, PIPOX, PITPNC1, PITPNM3, PITX2, PKDCC, PKP2, PLA2G12A, PLA2G2A, PLA2G4A, PLA2G7, PLAAT1, PLAC1, PLAGL1, PLAGL2, PLAT, PLAU, PLCB4, PLCE1, PLCH1, PLCXD3, PLD1, PLD5, PLEKHA2, PLEKHA3, PLEKHA8, PLEKHF2, PLK2, PLOD2, PLOD3, PLP1, PLPP2, PLPP4, PLPP5, PLPPR4, PLSCR1, PLXDC1, PLXDC2, PLXNA2, PLXNC1, PMEL, PNMA2, PNMA8A, PNPLA3, PNPT1, POF1B, POLQ, POLR3G, PON1, POPDC3, POSTN, POU2F1, POU3F1, POU3F2, POU4F1, POU5F1B, PPARA, PPIB, PPIC, PPIF, PPL, PPM1A, PPM1H, PPM1K, PPP1R13L, PPP1R14A, PPP1R3B, PPP1R3D, PPP1R3E, PPP1R9A, PPP2R2A, PPP2R5C, PPP4R3B, PRAG1, PRCP, PRDM1, PRDM16, PRELP, PREX1, PRKACB, PRKAR2B, PRKCA, PRKCE, PRKCH, PRKD3, PRKDC, PRNP, PROCA1, PROK2, PROS1, PRR14L, PRR5L, PRRG1, PRRG4, PRSS12, PRSS23, PRSS8, PRUNE2, PRXL2A, PSEN1, PSMB10, PSMB7, PSMC2, PSME4, PSMG1, PTCH1, PTEN, PTGDR, PTGER4, PTN, PTPN13, PTPN5, PTPRA, PTPRE, PTPRK, PTPRN2, PTX3, PURG, PUS7, PWWP2B, PXDC1, PXK, PYGL, QKI, RAB11FIP1, RAB11FIP4, RAB13, RAB18, RAB20, RAB25, RAB27B, RAB29, RAB2A, RAB31, RAB33A, RAB39B, RAB3C, RAB3GAP2, RAB5A, RAB6B, RAB7B, RABGAP1L, RABGGTB, RAD54B, RADX, RAG1, RALGAPA1, RALGAPA2, RALGPS1, RALGPS2, RAPGEF2, RAPGEF6, RARRES1, RASA2, RASA3, RASAL2, RASEF, RASGRP1, RASL11B, RASL12, RASSF4, RASSF6, RASSF8, RAX, RBAK, RBBP6, RBM24, RBM26, RBM43, RBM8A, RBMS3, RBP1, RBPMS, RBPMS2, RCAN1, RCAN2, RDM1, REEP5, REEP6, RELL1, RELN, REPS1, RERE, REV3L, REXO2, RFFL, RFPL2, RFTN1, RFTN2, RFX3, RGCC, RGMA, RGMB, RGS17, RGS3, RGS5, RGS7, RHBDF1, RHNO1, RHOB, RHOBTB3, RHOH, RHOJ, RHOQ, RHOU, RIC8B, RIF1, RIGI, RIMKLB, RIMS1, RIMS2, RIOX2, RIPK4, RIPOR2, RIPPLY1, RIPPLY3, RIT1, RLIM, RLN1, RMC1, RMP64, RNASE4, RND1, RND2, RND3, RNF130, RNF144B, RNF150, RNF175, RNF182, RNF32, RNF43, RNFT2, RNGTT, RO60, ROCK2, ROPN1B, ROR1, ROR2, RORA, RPA1, RPAP3, RPL22L1, RPL5, RPS15A, RPS23, RPS24, RPS27, RPS6KA5, RRAGD, RRBP1, RREB1, RRP15, RRS1, RSAD1, RSPO2, RTKN, RTN1, RTN2, RTN3, RTN4, RTN4RL1, RUBCNL, RUFY2, RUNX1T1, RUNX2, RWDD2A, RYR3, S100A10, S100A11, S100A6, S100B, S1PR1, S1PR3, SALL1, SALL2, SALL3, SALL4, SAMD4A, SAMHD1, SAR1B, SAT1, SAXO6, SBF2, SC5D, SCAF4, SCCPDH, SCD5, SCFD1, SCFD2, SCG2, SCG3, SCGB3A2, SCLT1, SCML1, SCN1A, SCN2B, SCN3A, SCN4B, SCN9A, SCNN1A, SCRG1, SCUBE2, SCUBE3, SCYL2, SDC2, SDC4, SDCCAG8, SDK2, SEC16B, SEC24D, SELENOP, SEMA3A, SEMA3C, SEMA3E, SEMA4D, SEMA5A, SEMA6A, SENP1, SENP8, SERAC1, SERP2, SERPINB9, SERPINF1, SETD5, SETD7, SEZ6, SFMBT2, SFN, SFRP1, SFRP2, SGCB, SGCE, SGK1, SGK3, SGMS2, SGPP1, SH2D4A, SH3GL2, SH3GL3, SH3KBP1, SH3PXD2A, SH3YL1, SHANK2, SHISA2, SHISAL1, SHROOM3, SHTN1, SIDT2, SIK1, SIK3, SIM2, SIRPA, SIX1, SIX3, SKA2, SKAP2, SKIDA1, SLAIN1, SLAIN2, SLC11A2, SLC16A1, SLC16A10, SLC16A14, SLC16A3, SLC16A4, SLC16A6, SLC16A7, SLC16A9, SLC18B1, SLC19A2, SLC19A3, SLC1A1, SLC1A2, SLC1A3, SLC1A6, SLC22A15, SLC25A12, SLC25A53, SLC27A6, SLC2A13, SLC2A3, SLC30A1, SLC30A10, SLC35D1, SLC35E2B, SLC35F2, SLC35G1, SLC35G2, SLC39A6, SLC39A8, SLC40A1, SLC43A1, SLC44A5, SLC4A11, SLC5A12, SLC67A2, SLC6A6, SLC6A8, SLC7A10, SLC7A11, SLC7A2, SLC7A3, SLC7A5, SLC7A8, SLCO4C1, SLCO6A1, SLF2, SLFN12, SLFN13, SLFN5, SLIT1, SLIT2, SLIT3, SLITRK1, SLITRK6, SLN, SMAD1, SMAD2, SMAD9, SMAGP, SMARCA2, SMARCE1, SMG7, SMIM14, SMIM8, SMOC1, SMOC2, SMPDL3A, SMYD2, SNAI2, SNAP25, SNAP91, SNCA, SNRPA1, SNRPE, SNRPN, SNTB1, SNTG2, SNX24, SNX25, SNX5, SOBP, SOCS3, SOCS4, SORCS1, SORCS2, SORL1, SORT1, SOSTDC1, SOWAHC, SOX1, SOX10, SOX11, SOX2, SOX3, SOX8, SP110, SP140L, SP3, SP4, SP6, SP8, SPAG9, SPAST, SPATA13, SPATA22, SPATA6, SPHK1, SPINK2, SPINK5, SPINT1, SPOCK1, SPOCK3, SPP1, SPRED2, SPRY1, SPTLC3, SREK1IP1, SRGAP1, SRGAP2, SRPRA, SRPX, SRRM4, SRSF11, SRSF7, SS18L2, SST, SSUH2, SSX2IP, ST14, ST6GALNAC2, ST6GALNAC5, ST7L, ST8SIA2, ST8SIA3, ST8SIA4, STAG1, STAP2, STARD13, STAT5B, STAT6, STC1, STEAP1, STEAP2, STEAP3, STK32A, STK4, STMN2, STN1, STOM, STON1, STON2, STOX1, STRA6, STRAP, STRBP, STRIP2, STRN, STS, STT3B, STXBP4, STXBP5, STYK1, STYX, SULF1, SULT1A1, SULT1C2, SULT1C4, SUMO3, SUPT20H, SUSD3, SUSD5, SV2A, SVIL, SYBU, SYNCRIP, SYNE1, SYNE2, SYNE3, SYNGR1, SYNJ2, SYT1, SYT11, SYT17, SYT9, SYTL2, SYTL4, TAB2, TACC1, TACSTD2, TAF1D, TAF4B, TAGLN, TAGLN2, TAGLN3, TAL2, TANC2, TAOK1, TAOK3, TAP2, TARS1, TASOR2, TBC1D1, TBC1D15, TBC1D23, TBC1D30, TBC1D4, TBC1D8B, TBL1XR1, TBX2, TC2N, TCAF1, TCERG1L, TCF12, TCF3, TCIM, TDRD6, TDRD7, TDRKH, TDRP, TEAD1, TEKT2, TENM1, TENM2, TENT5A, TENT5B, TENT5C, TES, TET2, TEX15, TFAP2A, TFAP2B, TFAP2C, TFCP2L1, TFPI2, TGFB1I1, TGFB2, TGFBR1, TGIF1, THAP2, THAP9, THBS1, THBS2, THBS4, THNSL1, THRB, THSD7A, TIFA, TIGD1, TIGD3, TIGD4, TIMM8A, TJP2, TKTL1, TLE4, TLK1, TLK2, TM7SF2, TMC6, TMC7, TMED4, TMEFF2, TMEM100, TMEM117, TMEM121B, TMEM125, TMEM130, TMEM131L, TMEM132C, TMEM139, TMEM144, TMEM154, TMEM158, TMEM169, TMEM170B, TMEM178A, TMEM255A, TMEM31, TMEM35A, TMEM47, TMEM59, TMEM64, TMEM74, TMEM88, TMEM98, TMF1, TMOD2, TMPRSS2, TMSB15A, TMT1A, TMTC1, TMTC4, TNC, TNFRSF10A, TNFRSF10C, TNFRSF11B, TNFRSF21, TNFSF11, TNFSF13B, TNIK, TNNI3, TNRC6C, TNS1, TOX, TOX3, TP53BP1, TP63, TPBG, TPD52, TPD52L1, TPR, TRAPPC10, TRDMT1, TRIB1, TRIB2, TRIL, TRIM14, TRIM23, TRIM25, TRIM33, TRIM36, TRIM38, TRIM59, TRIM6, TRIM69, TRIM9, TRIO, TRMT9B, TRNP1, TRPC4, TRPM3, TRPM8, TRPS1, TSC22D2, TSHZ1, TSHZ2, TSHZ3, TSLIG3A, TSPAN11, TSPAN18, TSPAN2, TSPAN33, TSPAN5, TSPO, TSPOAP1, TTC17, TTC23, TTC29, TTC3, TTF2, TTLL5, TTLL6, TTYH1, TVP23A, TWIST1, TXNL1, U2SURP, UACA, UBASH3B, UBE2D3, UBE2E1, UBE2Q2, UBE3D, UBL3, UCHL3, UCHL5, UFM1, UGGT2, UGP2, UGT2B28, UGT8, UNC119, UNC5C, UNC5D, USP15, USP24, USP25, USP28, USP44, USP45, USP49, UTP20, UTRN, VAMP1, VAMP8, VAPB, VASH1, VASH2, VAT1L, VAV3, VCAM1, VCAN, VGF, VGLL1, VGLL3, VIM, VIRMA, VPS13D, VPS8, VSNL1, VTCN1, VWCE, WAC, WASF1, WASF3, WDFY1, WDPCP, WDR17, WDR59, WFDC2, WIPF1, WIPF2, WNK1, WNK3, WNT2B, WNT4, WNT5B, WNT6, WRNIP1, WSCD1, WWC1, WWTR1, XBP1, XCL1, XDH, XIAP, XK, XKR4, XPO7, XRCC5, XYLT1, YAP1, YPEL1, YPEL2, ZBED8, ZBTB10, ZBTB16, ZBTB21, ZBTB26, ZBTB46, ZBTB6, ZC3H11A, ZC3H12C, ZC3H7B, ZC3H8, ZC3HAV1, ZC3HAV1L, ZCCHC7, ZDHHC2, ZEB1, ZFAND5, ZFAND6, ZFHX3, ZFHX4, ZFP14, ZFP2, ZFP36L2, ZFP42, ZFP69B, ZFPM2, ZFR, ZHX2, ZIC1, ZIC2, ZIC3, ZIC5, ZKSCAN3, ZMAT3, ZMYM5, ZMYND11, ZMYND8, ZNF10, ZNF101, ZNF148, ZNF165, ZNF19, ZNF214, ZNF219, ZNF224, ZNF277, ZNF280A, ZNF280B, ZNF287, ZNF354C, ZNF385B, ZNF385D, ZNF397, ZNF436, ZNF44, ZNF441, ZNF451, ZNF501, ZNF503, ZNF512, ZNF518B, ZNF521, ZNF529, ZNF532, ZNF555, ZNF600, ZNF608, ZNF638, ZNF644, ZNF658, ZNF660, ZNF678, ZNF706, ZNF709, ZNF750, ZNF763, ZNF77, ZNF784, ZNF789, ZNF804A, ZNF93, ZPLD1, ZSCAN16, ZSCAN23, ZSCAN31, ZSWIM5, ZXDC, ZYG11A
Column: 204_2014_1279_MOESM3_ESM.xlsx-T6d_TSA-T6d
Caption: Supplementary material 3 (XLSX 1069 kb)

Genes (940): ABAT, ABCA1, ABCB1, ABCC6, ABHD3, ABHD6, ABI3BP, ACSL1, ACVR1C, ADAMTS3, ADAMTS5, ADARB1, ADCY1, ADCY7, ADCY9, ADCYAP1R1, ADGRL1, ADGRL4, ADRB1, ADRB2, AFAP1L1, AFAP1L2, AFF3, AHI1, AKR1C3, ALAD, ALDH1A3, ALDH1L2, AMIGO2, AMPH, ANG, ANKDD1A, ANKH, ANKLE1, ANKRD13C, ANKRD36B, ANKRD44, ANKRD46, ANKRD6, ANO5, ANTXR1, ANTXR2, APAF1, APOBEC3G, APPBP2, AREG, ARHGAP26, ARHGAP29, ARL13B, ARL6, ARNT2, ARRDC3, ARRDC4, ASAP2, ASPHD2, ASXL3, ATCAY, ATF1, ATF5, ATF7, ATF7IP2, ATP10D, ATP1A2, ATP2B4, ATP7B, ATP8A1, ATP8B1, ATXN1, ATXN7L1, B3GAT2, BACH2, BATF3, BBS7, BCAR3, BCDIN3D, BCHE, BCL11A, BCL11B, BCL2, BCOR, BDNF, BEND3, BEND7, BHMT, BIK, BIVM, BNC1, BNIP3, BRI3BP, BTN3A2, C14orf132, C1RL, C2CD2, C3orf70, C7orf57, C9orf40, CA12, CA13, CAB39L, CACNA1A, CALCB, CALM1, CAMK4, CAMTA1, CARS1, CASD1, CASP7, CASZ1, CBLB, CBLN1, CBX4, CBX7, CCDC110, CCDC126, CCDC15, CCDC172, CCDC177, CCDC18, CCDC68, CCDC82, CCM2L, CCNA1, CCNE1, CCPG1, CD1D, CD302, CD47, CD83, CDH11, CDON, CELF4, CELSR2, CEP104, CEP126, CEP128, CEP19, CFAP20DC, CFAP263, CFAP300, CHRM3, CHRNA3, CHRNA9, CHST11, CHST15, CHST2, CHST9, CLCN4, CLDN1, CLDN11, CLGN, CLIC6, CLMN, CMPK2, CNKSR2, CNR1, CNRIP1, CNTN1, COIL, COL4A3, COL4A4, COQ7, CORO2A, CPT1A, CR1, CRACD, CRISPLD2, CROT, CRYGS, CTBS, CTHRC1, CUX2, CUZD1, CXCL1, CXCL2, CXCL6, CXCL8, CYP1B1, CYP26A1, CYP2R1, CYP2U1, CYP39A1, CYP4X1, CYRIA, CYTH1, DACH1, DCAF10, DCAF12L1, DCAF4L1, DCBLD1, DCLK1, DCX, DDHD1, DDX6, DENND1B, DENND2C, DENND4A, DENND5B, DEPDC7, DHFR2, DHRS2, DIDO1, DIP2C, DISP1, DIXDC1, DKK2, DKK3, DLC1, DMD, DMXL2, DNAAF4, DNAJC12, DNAJC6, DNER, DOK5, DORIP1, DPY19L2, DSEL, DUSP6, ECHDC3, ECRG4, EDEM3, EDNRA, EDNRB, EFCAB7, EFEMP1, EFNB2, EGFR, EGR1, EGR2, EGR3, EHD3, EHHADH, EIF5A2, ELAC1, ELAVL3, ELF4, ELK4, ELOVL2, EML6, EMP2, ENDOD1, ENPP4, ENPP5, EPAS1, EPB41L4A, EPC1, EPHA4, EPOR, EPPK1, EPS8, ERCC4, ERICH1, ERICH5, ESRRG, ETNPPL, EVI5, EXPH5, EYA3, F2R, FA2H, FAM114A1, FAM120B, FAM135A, FAM149A, FAM184A, FAM241A, FAM3C, FAM43A, FAM53A, FAM89A, FAT4, FBXL16, FBXL4, FBXO43, FEZ1, FGD5, FGF18, FGF2, FGF4, FILIP1, FKBP14, FKBP7, FLI1, FLRT2, FMN2, FNDC1, FOXD3, FRMD3, FRMD4B, FRMD5, FRMD8, FUT4, FUT9, FZD4, GABBR2, GABRA1, GABRP, GALNTL5, GASK1B, GCH1, GCNT4, GCOM1, GDPD1, GEM, GJA3, GJB2, GJC1, GKAP1, GLCE, GLRB, GLYATL1, GMEB2, GNAI1, GNAL, GOLGA8A, GOLGA8B, GOPC, GPR137B, GPR137C, GPR157, GPR158, GPR161, GPR37, GPR87, GPRASP1, GPRASP3, GPSM2, GRAMD1C, GRAMD4, GREB1, GRHL1, GRIA4, GRK5, GRM1, GSAP, GSTM3, GUCY1B1, GUCY2C, H1-0, HECA, HELQ, HERPUD2, HHEX, HMCN1, HPSE, HS3ST1, HS3ST2, HSDL2, HSPA12A, HSPA4L, HTR2C, IBA57, IFIT1, IFIT5, IFT54, IGSF10, IKZF1, IKZF2, IL10RB, IL15, IL6R, ING3, ING5, INSR, INTS4, IRAK3, IRX2, ITPR1, JADE1, JADE2, JPH4, KALRN, KAT5, KBTBD11, KBTBD4, KCNJ8, KCNK6, KCNQ4, KCNS3, KCNT2, KCNV1, KCTD12, KDM1B, KDSR, KICS2, KIF16B, KIF3A, KISS1R, KIT, KLF10, KLF9, KLHL13, KLHL24, KLHL29, KMT5B, KRCC1, KREMEN1, KRT222, L3MBTL3, LACC1, LANCL2, LAYN, LBH, LCA5, LGALS8, LIG4, LIX1L, LMLN, LONP2, LONRF2, LONRF3, LPAR3, LPCAT2, LRCH2, LRCH3, LRP12, LRRC34, LRRC41, LRRC69, LRRC75A, LRRC8C, LRRC8E, LURAP1L, LY75, LYPD6, MAGEL2, MAGI2, MAN1A1, MANEAL, MANSC1, MAP2, MAP2K6, MAP3K8, MAP7D2, MATCAP2, MBLAC2, MBP, MCHR1, MCOLN3, MCPH1, MDGA2, MEF2C, MEPCE, MERTK, MFAP3L, MFSD6, MGARP, MGAT4A, MICB, MICU3, MID1, MINAR1, MITF, MKLN1, MKX, MLF1, MLLT3, MLXIP, MMAA, MPP7, MPZL2, MSL1, MSRB3, MTR, MTRES1, MTSS1, MTURN, MXI1, MYBL1, MYCL, MYCN, MYLK, MYOCD, MYRIP, N4BP2L1, NAALAD2, NABP1, NAGS, NANOS1, NAP1L5, NAPEPLD, NAT2, NAV1, NBPF10, NBPF3, NCAM1, NCEH1, NCR3LG1, NDFIP2, NDNF, NEFH, NEFL, NETO1, NEURL1B, NEXMIF, NHS, NID1, NID2, NKX3-1, NMNAT2, NMRK1, NMT2, NOL4L, NPFFR2, NPTX2, NPY1R, NPY2R, NPY5R, NR3C2, NRCAM, NRDE2, NRP2, NRXN1, NSMAF, NSUN7, NT5E, NUP153, NXPE3, ODAD3, OGFRL1, OLFM1, OLFM3, OLFML2A, OLFML2B, ONECUT2, OPRK1, OPTN, OTX2, OVOL2, OXCT2, PABPC4L, PABPC5, PACSIN1, PAG1, PAK3, PAQR5, PAQR8, PAQR9, PATZ1, PBDC1, PBLD, PCBP2, PCDH10, PCDH20, PCDH8, PCDH9, PCGF5, PCLO, PCP4L1, PCSK1, PCYOX1L, PDE10A, PDE4D, PDE8A, PDGFD, PDGFRA, PDLIM3, PEAK1, PEF1, PENK, PEX11A, PF4V1, PGBD5, PGCKA1, PHF23, PHLDA1, PHLDB2, PID1, PIGH, PIK3R1, PLA2G4A, PLA2G7, PLCB1, PLCG2, PLCH1, PLCXD2, PLD1, PLEKHA2, PLEKHH2, PLEKHM3, PLGLB2, PLLP, PLPP3, PLPPR4, PLPPR5, PLSCR4, PMP22, PNMA2, PNMA8A, POPDC1, PPARD, PPM1E, PPP1R3C, PPP2R2C, PRDM1, PRICKLE1, PRIMA1, PRKAA2, PRKCA, PRKCB, PRKCH, PROK2, PROSER2, PRR16, PRRG1, PSMB9, PSTK, PSTPIP2, PTER, PTGER3, PTGER4, PTGS2, PTH2R, PTPDC1, PTPN3, PTPRE, PTX3, PURG, PWWP3B, PXK, PXYLP1, QSER1, RAB27B, RAB29, RAB30, RAB33A, RAB39B, RAB3IP, RAB40B, RABGAP1L, RAC2, RADX, RAI2, RALGPS1, RARRES1, RASEF, RASGRP1, RASSF2, RASSF6, RB1, RBM11, RBM20, RBM24, RC3H2, RDH10, RECK, REEP1, RERG, RET, RETREG1, RGCC, RGS17, RGS2, RGS7, RGS7BP, RHEBL1, RHOU, RIMS3, RIPOR2, RIPPLY3, RNASE4, RNASEL, RNF128, RNF144A, RNF150, RNF170, RNF182, RNF24, RNFT1, ROR2, RPRML, RPS6KA2, RRAGD, RREB1, RTN1, RUBCNL, RUNDC3B, RUNX2, RXYLT1, S1PR3, S1PR5, SALL2, SAMD13, SAP30, SAP30L, SATB2, SCAPER, SCD5, SCIN, SCLT1, SCML1, SCN1A, SCN9A, SDCCAG8, SDR16C5, SEC22A, SEMA3C, SENP6, SEPSECS, SERPINE1, SERTAD4, SERTM1, SFXN3, SH3GL2, SHANK2, SHC4, SHE, SHFL, SIMC1, SIRT4, SLC10A4, SLC16A14, SLC16A3, SLC16A6, SLC16A7, SLC17A5, SLC18A2, SLC19A3, SLC1A2, SLC1A4, SLC1A6, SLC25A27, SLC25A30, SLC25A37, SLC25A43, SLC25A46, SLC26A2, SLC27A6, SLC2A10, SLC2A13, SLC30A5, SLC32A1, SLC35B3, SLC35D3, SLC38A4, SLC40A1, SLC41A2, SLC44A5, SLC46A3, SLC4A4, SLC6A15, SLC8A1, SLFN5, SLITRK4, SMAD6, SMAD9, SMIM3, SMTNL2, SNAI2, SNAP25, SNAP91, SNCA, SNCAIP, SNX10, SNX16, SOBP, SOCS3, SORBS2, SORCS1, SOSTDC1, SOWAHA, SOX7, SOX8, SPAG1, SPEN, SPINK2, SPIRE1, SPRYD7, SREK1, SRSF12, SSH1, SSR1, ST3GAL5, ST6GAL2, ST6GALNAC5, ST8SIA3, STARD13, STAT4, STON1, STX12, STXBP1, STYK1, SUSD3, SUSD5, SUSD6, SYBU, SYCP1, SYCP2L, SYNE1, SYNJ1, SYNM, SYNPO2, SYT13, SYT17, SYT4, TACC1, TAFA4, TANC1, TANC2, TAOK3, TAP2, TBC1D24, TBC1D2B, TBC1D30, TBC1D31, TBC1D32, TBC1D8B, TCAF1, TCAIM, TCEAL2, TCEAL7, TCERG1L, TCFL5, TDRD7, TENM1, TENT5A, TERF2, TET2, TEX15, TEX19, TGFA, TGFBR3, THADA, THAP10, THEM4, THNSL1, THRB, TIFA, TIGD7, TIMP3, TIPARP, TIPE1, TLCD4, TM6SF1, TMCC3, TMED8, TMEFF2, TMEM100, TMEM154, TMEM169, TMEM170B, TMEM35A, TMEM68, TMEM92, TMOD2, TMTC1, TNFRSF19, TNFSF11, TNFSF9, TOR1AIP2, TOX2, TP53BP1, TRIL, TRIM13, TRPA1, TSHZ1, TSPAN2, TSPAN5, TSPAN7, TSPYL5, TTC33, TTC39B, UBASH3B, UBR5, UBTF, UBXN8, UCP1, UGGT2, UGT8, UNKL, USP12, USP30, USP45, UTP25, VANGL1, VAV3, VEGFC, VPS13C, VPS50, VRTN, WASF1, WASF3, WDR17, WDR33, WDR47, WIF1, WIPF1, WIPF3, WNT16, WSCD1, XK, XYLT1, ZBTB1, ZBTB2, ZBTB46, ZCCHC24, ZDBF2, ZFAND4, ZFP36L2, ZFP90, ZFPM2, ZFX, ZGRF1, ZHX2, ZIC2, ZKSCAN1, ZMAT3, ZMIZ1, ZMYM5, ZMYM6, ZNF117, ZNF140, ZNF280A, ZNF284, ZNF311, ZNF365, ZNF385B, ZNF395, ZNF407, ZNF439, ZNF514, ZNF516, ZNF518B, ZNF521, ZNF529, ZNF555, ZNF585A, ZNF594, ZNF600, ZNF610, ZNF638, ZNF789, ZNF791, ZNF83, ZNF846, ZNF850, ZSCAN30, ZSCAN31, ZSCAN9, ZYG11A
Column: 204_2014_1279_MOESM3_ESM.xlsx-T6h_VPA-T6h
Caption: Supplementary material 3 (XLSX 1069 kb)

Paper: PMC4067541 (part 2 of 4)
